Gene lists read by software from the paper's tables and supplementary files (Rummagene). Names were converted to human gene symbols, whatever the organism studied; row order is not kept.

Genes (16): RPL21, RPL22, RPL23, RPL24, RPL26, RPL27, RPL28, RPL29, RPL32, RPL34, RPL35, RPL36, RPL37, RPL38, RPL39, UBA52
Column: 43587_2026_1245_MOESM12_ESM.xlsx-Fig6d-Omc1_KO_35w

Paper: PMC13754574
